Paper: PMC12655537
Gene lists read by software from the paper's tables and supplementary files (Rummagene). Names were converted to human gene symbols, whatever the organism studied; row order is not kept.

Column: pharmaceuticals-18-01686.nxml-Table_3-Genes
Genes (5): DLAT, SLC31A1, ATP7A, LIAS, FDX1
